Paper: PMC9578707 (part 7 of 11)
Gene lists read by software from the paper's tables and supplementary files (Rummagene). Names were converted to human gene symbols, whatever the organism studied; row order is not kept.

Column: elife-81398-fig2-data4.xlsx-S0043-A2-Symbol
Genes (1431): AASDH, ABCA13, ABCC11, ABCG2, ABHD1, ABHD16A, ABHD3, ACER3, ACKR2, ACKR3, ACKR4, ACKR5, ADGRA1, ADGRA2, ADGRA3, ADGRB1, ADGRB2, ADGRB3, ADGRD1, ADGRD2, ADGRE1, ADGRE2, ADGRE3, ADGRF1, ADGRF3, ADGRF4, ADGRF5, ADGRG1, ADGRG2, ADGRG3, ADGRG4, ADGRG5, ADGRG6, ADGRG7, ADGRL1, ADGRL2, ADGRL3, ADGRL4, ADGRV1, ADIPOR1, ADIPOR2, ADORA1, ADORA2A, ADORA2B, ADORA3, ADRA1A, ADRA1B, ADRA1D, ADRA2A, ADRA2B, ADRA2C, ADRB1, ADRB2, ADRB3, ADTRP, AGTR2, AGTRAP, AIG1, ALDH16A1, ALOX5AP, AMFR, ANO10, ANO3, ANO4, ANO5, ANO7, ANO8, APH1A, APH1B, APLNR, APOL1, APOL2, APOL6, APOLD1, ARSF, ARSH, ARSL, ASTN1, ASTN2, ATRAID, ATRN, ATRNL1, AUP1, AVPR1A, BDKRB1, BDKRB2, BEST3, BEST4, BFAR, BMPR2, BRI3, BRI3BP, BRS3, BSCL2, BTN2A2, C3AR1, C5AR1, C5AR2, CALCR, CALHM5, CASD1, CATSPERQ, CCDC51, CCKAR, CCKBR, CCR1, CCR10, CCR2, CCR3, CCR4, CCR5, CCR6, CCR7, CCR8, CCR9, CCRL2, CD151, CD19, CD200, CD34, CD36, CD37, CD47, CD53, CD63, CD81, CD82, CD9, CDAN1, CDH11, CELSR1, CELSR2, CELSR3, CKLF, CKLF-CMTM1, CLEC7A, CLPTM1, CLPTM1L, CLRN1, CLRN2, CLRN3, CMKLR1, CMKLR2, CMTM1, CMTM2, CMTM3, CMTM4, CMTM5, CMTM6, CMTM7, CMTM8, CNIH1, CNIH2, CNIH3, CNIH4, CNR1, CNR2, CRHR1, CRHR2, CTAGE1, CWH43, CX3CR1, CXCR1, CXCR2, CXCR3, CXCR4, CXCR5, CXCR6, CYSLTR1, CYSLTR2, DAPL1, DCST1, DCST2, DCSTAMP, DDR1, DENND4B, DENND4C, DENND5A, DENND5B, DERL2, DERL3, DIP2A, DIP2C, DISP1, DISP2, DISP3, DMAC1, DNAJC13, DNAJC14, DNAJC22, DNAJC25, DPY19L1, DPY19L2, DPY19L3, DPY19L4, DRD1, DRD2, DRD3, DRD4, DRD5, DSEL, DUOXA1, DUOXA2, EDNRA, EDNRB, EMP1, EMP2, EMP3, ENDOD1, ENTREP2, ENTREP3, EPHA1, EPHA3, EPHA4, EPHA5, EPHA8, EPHB2, EPHB6, EPSTI1, ERVFRD-1, ERVV-2, ESYT1, EVI5, EVI5L, F2R, F2RL1, F2RL2, F2RL3, FAABTP, FAIM2, FAM234B, FFAR1, FFAR2, FFAR3, FFAR4, FITM1, FITM2, FMR1NB, FPR1, FPR2, FPR3, FSHR, FZD1, FZD10, FZD2, FZD3, FZD4, FZD5, FZD6, FZD7, FZD8, FZD9, GABBR1, GABBR2, GABRA1, GABRA2, GABRA3, GABRA4, GABRA5, GABRA6, GABRB1, GABRB2, GABRB3, GABRD, GABRE, GABRG1, GABRG2, GABRG3, GABRP, GABRQ, GABRR1, GABRR2, GABRR3, GALR1, GALR2, GALR3, GCGR, GDAP1, GDAP1L1, GHITM, GHRHR, GHSR, GIPR, GLP1R, GLP2R, GNRHR, GPBAR1, GPER1, GPHRA, GPHRB, GPM6A, GPM6B, GPR101, GPR107, GPR108, GPR119, GPR12, GPR132, GPR135, GPR137, GPR137B, GPR137C, GPR139, GPR141, GPR142, GPR143, GPR146, GPR148, GPR149, GPR15, GPR150, GPR151, GPR152, GPR153, GPR155, GPR156, GPR157, GPR158, GPR160, GPR161, GPR162, GPR17, GPR171, GPR173, GPR176, GPR179, GPR18, GPR180, GPR183, GPR19, GPR20, GPR21, GPR22, GPR25, GPR26, GPR27, GPR3, GPR31, GPR32, GPR33, GPR34, GPR35, GPR37, GPR37L1, GPR39, GPR4, GPR45, GPR50, GPR52, GPR55, GPR6, GPR61, GPR62, GPR63, GPR65, GPR68, GPR75, GPR78, GPR82, GPR83, GPR84, GPR85, GPR87, GPR88, GPRC5A, GPRC5B, GPRC5C, GPRC5D, GPRC6A, GRM1, GRPR, GSG1L, HCAR1, HCAR2, HCAR3, HCRTR1, HCRTR2, HEATR5A, HEPACAM2, HEPH, HHAT, HHATL, HIGD1A, HIGD1B, HIGD1C, HIGD2A, HLA-F, HRH1, HRH2, HRH3, HRH4, HTR1A, HTR1B, HTR1D, HTR1E, HTR1F, HTR2A, HTR2B, HTR2C, HTR3A, HTR3B, HTR3C, HTR3E, HTR4, HTR5A, HTR6, HTR7, HTT, IFI27, IFITM1, IFITM10, IFITM2, IFITM3, IFITM5, IFNAR2, IGSF1, IL23R, IL9R, INSIG1, INSIG2, INTS1, INTS14, ITPR2, ITPR3, ITPRIPL1, JAGN1, JKAMP, KIAA1549, KIDINS220, KIR2DL4, KISS1R, KLB, KNCN, LBR, LDAF1, LEMD2, LEMD3, LEPR, LEPROT, LEPROTL1, LETMD1, LGR4, LGR5, LGR6, LHCGR, LHFPL1, LHFPL2, LHFPL3, LHFPL4, LHFPL6, LHFPL7, LILRB1, LIM2, LMBR1, LMBR1L, LPAR1, LPAR2, LPAR3, LPAR5, LPAR6, LRRC37B, LRRC55, LSR, LTB4R, LTB4R2, LYSET, MADD, MAL, MAL2, MALL, MARVELD1, MARVELD2, MAS1, MAS1L, MC1R, MC2R, MC3R, MC4R, MC5R, MCHR1, MCHR2, MCTP1, MCTP2, MED24, MFSD1, MFSD11, MFSD12, MFSD2B, MFSD6, MIA3, MIMS2, MIP, MLNR, MOG, MOSPD1, MOSPD3, MPDU1, MRGPRD, MRGPRE, MRGPRF, MRGPRG, MRGPRX1, MRGPRX2, MRGPRX3, MRGPRX4, MS4A1, MS4A12, MS4A13, MS4A14, MS4A15, MS4A18, MS4A2, MS4A3, MS4A4A, MS4A4E, MS4A5, MS4A6A, MS4A6E, MS4A7, MS4A8, MTNR1A, MTNR1B, MYADM, MYADML2, MYMK, NAA25, NALF1, NALF2, NAT14, NCAM2, NCKAP1, NCKAP1L, NCKIPSD, NDC1, NEMP1, NEMP2, NINJ1, NINJ2, NKG7, NKPD1, NMBR, NMUR1, NMUR2, NPBWR1, NPBWR2, NPC1L1, NPFFR1, NPFFR2, NPSR1, NPY1R, NPY2R, NPY4R, NPY5R, NRG3, NRSN1, NRSN2, NTSR1, NTSR2, OCIAD1, OCLN, OCSTAMP, OPN1MW, OPN1MW2, OPN1SW, OPN3, OPN5, OPRD1, OPRK1, OPRL1, OPRM1, OR10A2, OR10A3, OR10A4, OR10A5, OR10A6, OR10A7, OR10AD1, OR10AG1, OR10C1, OR10G2, OR10G3, OR10G4, OR10G7, OR10G8, OR10G9, OR10H1, OR10H2, OR10H3, OR10H4, OR10J1, OR10J5, OR10K1, OR10K2, OR10P1, OR10Q1, OR10R2, OR10S1, OR10T2, OR10V1, OR10W1, OR10X1, OR10Z1, OR11A1, OR11G2, OR11H4, OR11H6, OR11L1, OR12D2, OR12D3, OR13A1, OR13C2, OR13C3, OR13C4, OR13C5, OR13C8, OR13C9, OR13D1, OR13F1, OR13G1, OR13H1, OR13J1, OR14A16, OR14C36, OR14I1, OR14J1, OR1A1, OR1A2, OR1B1, OR1C1, OR1D2, OR1D5, OR1E1, OR1E2, OR1F1, OR1G1, OR1I1, OR1J1, OR1J2, OR1J4, OR1K1, OR1L1, OR1L3, OR1L4, OR1L6, OR1L8, OR1N1, OR1N2, OR1Q1, OR1S1, OR1S2, OR2A1, OR2A12, OR2A14, OR2A2, OR2A25, OR2A42, OR2A5, OR2AE1, OR2AG1, OR2AG2, OR2AP1, OR2AT4, OR2B11, OR2B3, OR2B6, OR2C3, OR2D2, OR2D3, OR2F1, OR2F2, OR2G2, OR2G3, OR2G6, OR2H1, OR2H2, OR2J2, OR2J3, OR2K2, OR2L13, OR2L2, OR2L3, OR2L5, OR2L8, OR2M2, OR2M3, OR2M4, OR2M5, OR2M7, OR2S2, OR2T1, OR2T10, OR2T11, OR2T12, OR2T2, OR2T27, OR2T29, OR2T3, OR2T33, OR2T34, OR2T35, OR2T4, OR2T5, OR2T6, OR2T8, OR2V1, OR2V2, OR2W1, OR2W3, OR2Y1, OR2Z1, OR3A1, OR3A2, OR3A3, OR4A15, OR4A16, OR4A47, OR4A5, OR4B1, OR4C11, OR4C12, OR4C13, OR4C15, OR4C16, OR4C3, OR4C46, OR4C6, OR4D1, OR4D10, OR4D11, OR4D2, OR4D5, OR4D6, OR4D9, OR4E2, OR4F15, OR4F17, OR4F5, OR4F6, OR4K1, OR4K13, OR4K14, OR4K15, OR4K17, OR4K2, OR4K5, OR4M1, OR4M2, OR4N2, OR4N4, OR4N5, OR4P4, OR4Q3, OR4S1, OR4S2, OR4X1, OR4X2, OR51A2, OR51A4, OR51A7, OR51B2, OR51B4, OR51B5, OR51B6, OR51D1, OR51E1, OR51E2, OR51F1, OR51F2, OR51G1, OR51G2, OR51I1, OR51I2, OR51L1, OR51M1, OR51Q1, OR51S1, OR51T1, OR51V1, OR52A1, OR52A5, OR52B2, OR52B4, OR52B6, OR52D1, OR52E2, OR52E4, OR52E6, OR52E8, OR52H1, OR52I1, OR52I2, OR52J3, OR52K1, OR52K2, OR52L1, OR52M1, OR52N1, OR52N2, OR52N4, OR52N5, OR52R1, OR52W1, OR56A1, OR56A3, OR56A4, OR56A5, OR56B1, OR56B4, OR5A1, OR5A2, OR5AC2, OR5AK2, OR5AN1, OR5AP2, OR5AR1, OR5AS1, OR5AU1, OR5B12, OR5B17, OR5B2, OR5B21, OR5B3, OR5C1, OR5D13, OR5D14, OR5D16, OR5D18, OR5F1, OR5H1, OR5H14, OR5H15, OR5H2, OR5H6, OR5I1, OR5J2, OR5K1, OR5K2, OR5K3, OR5K4, OR5L1, OR5L2, OR5M1, OR5M10, OR5M11, OR5M3, OR5M8, OR5M9, OR5P2, OR5P3, OR5T1, OR5T2, OR5T3, OR5V1, OR5W2, OR6A2, OR6B1, OR6B2, OR6B3, OR6C1, OR6C2, OR6C3, OR6C4, OR6C6, OR6C68, OR6C70, OR6C74, OR6C75, OR6C76, OR6F1, OR6K2, OR6K3, OR6K6, OR6M1, OR6N1, OR6N2, OR6P1, OR6Q1, OR6S1, OR6T1, OR6V1, OR6X1, OR6Y1, OR7A10, OR7A17, OR7A5, OR7C1, OR7C2, OR7D2, OR7D4, OR7E24, OR7G2, OR8A1, OR8B12, OR8B2, OR8B3, OR8B4, OR8B8, OR8D1, OR8D2, OR8D4, OR8G1, OR8G5, OR8H1, OR8H2, OR8H3, OR8I2, OR8J1, OR8J3, OR8K1, OR8K3, OR8K5, OR8S1, OR8U1, OR8U3, OR9A2, OR9A4, OR9G1, OR9G4, OR9I1, OR9K2, OR9Q1, OR9Q2, OTOP1, OTOP2, OTOP3, OXER1, OXGR1, OXTR, P2RY1, P2RY10, P2RY11, P2RY12, P2RY13, P2RY14, P2RY2, P2RY4, P2RY6, P2RY8, PACC1, PAQR3, PAQR4, PAQR5, PAQR6, PAQR7, PAQR8, PAQR9, PARVB, PCDH11Y, PCDH20, PCDHA10, PCDHA9, PCDHGA9, PCDHGC3, PCNX1, PCNX2, PCNX3, PCNX4, PDPN, PEDS1, PEDS1-UBE2V1, PERP, PGAP4, PGAP6, PHLDB2, PKD1, PKD2L2, PKDREJ, PLLP, PLPP1, PLPP2, PLPP4, PLPP5, PLPP6, PLPP7, PMP22, POLR1E, POPDC1, POPDC2, POPDC3, PPAN-P2RY11, PRAF2, PREB, PRLHR, PROKR1, PROKR2, PROM1, PROM2, PRPH2, PRRT1, PRRT2, PRRT3, PRRT4, PSEN1, PSEN2, PSENEN, PTAFR, PTCH1, PTCH2, PTCHD1, PTCHD3, PTCHD4, PTCRA, PTGDR, PTGDR2, PTGER1, PTGER2, PTGER3, PTGER4, PTGFR, PTGIR, PTH1R, PTH2R, PTPRO, QRFPR, RABAC1, REEP2, REEP3, REEP4, REEP5, REEP6, RETREG2, RETREG3, RGR, RNF103, RNF121, RNF130, RNF139, RNF145, RNF170, RNF175, RNF182, RNF185, RNF186, RNF19A, RNF19B, RNF213, RNF215, RNF217, RNF26, RNF5, RNFT1, RNFT2, ROM1, RRH, RXFP1, RXFP2, RXFP3, RXFP4, RYR3, S1PR2, S1PR3, S1PR4, S1PR5, SACM1L, SAMD8, SCTR, SEL1L3, SELENOP, SERINC1, SERINC2, SERINC3, SERINC4, SERINC5, SEZ6, SLC33A2, SLC35D4, SLC49A3, SLC49A4, SLC60A1, SLC60A2, SLC61A1, SLC66A2, SLC66A3, SLC67A2, SLC71A1, SLC71A2, SLC75A1, SLC9D1, SMG5, SMIM7, SMO, SPAG4, SPAG9, SPNS3, SSPN, SSTR1, SSTR2, SSTR3, SSTR4, SSTR5, ST7, ST7L, STARD3, STARD3NL, STIMATE, STIMATE-MUSTN1, STING1, STX17, SUCNR1, SV2A, SV2B, SV2C, SVOP, SVOPL, SYNDIG1, SYNDIG1L, SYNGR1, SYNGR2, SYNGR3, SYNGR4, SYNPR, SYPL1, SYPL2, SYS1, SYVN1, TAAR1, TAAR2, TAAR5, TAAR6, TAAR8, TAAR9, TACR1, TACR2, TACR3, TAOK2, TAPT1, TAS1R1, TAS1R2, TAS1R3, TAS2R1, TAS2R10, TAS2R13, TAS2R14, TAS2R16, TAS2R19, TAS2R20, TAS2R3, TAS2R30, TAS2R31, TAS2R38, TAS2R39, TAS2R4, TAS2R40, TAS2R41, TAS2R42, TAS2R43, TAS2R46, TAS2R5, TAS2R50, TAS2R60, TAS2R7, TAS2R8, TAS2R9, TBC1D19, TBC1D20, TBC1D32, TBC1D8, TBXA2R, TCIRG1, TEDDM1, TEX2, TEX261, TEX28, TIGIT, TLCD1, TLCD2, TLCD3A, TLCD4, TLCD4-RWDD3, TLCD5, TLR9, TM2D1, TM2D2, TM2D3, TM4SF1, TM4SF18, TM4SF19, TM4SF20, TM4SF4, TM4SF5, TM6SF1, TM6SF2, TM7SF3, TM9SF1, TM9SF3, TMBIM1, TMCC1, TMCC2, TMCC3, TMCO1, TMCO4, TMEFF2, TMEM100, TMEM101, TMEM106C, TMEM107, TMEM109, TMEM114, TMEM115, TMEM116, TMEM117, TMEM120A, TMEM120B, TMEM121, TMEM121B, TMEM125, TMEM126B, TMEM127, TMEM128, TMEM129, TMEM131, TMEM134, TMEM135, TMEM138, TMEM140, TMEM141, TMEM144, TMEM145, TMEM147, TMEM14A, TMEM14B, TMEM14C, TMEM150A, TMEM150B, TMEM150C, TMEM151A, TMEM151B, TMEM156, TMEM160, TMEM161A, TMEM161B, TMEM164, TMEM167B, TMEM168, TMEM169, TMEM17, TMEM170A, TMEM170B, TMEM171, TMEM174, TMEM175, TMEM176A, TMEM176B, TMEM177, TMEM178B, TMEM179, TMEM179B, TMEM18, TMEM181, TMEM182, TMEM184A, TMEM184B, TMEM184C, TMEM185A, TMEM185B, TMEM186, TMEM187, TMEM196, TMEM198, TMEM200A, TMEM200B, TMEM200C, TMEM201, TMEM202, TMEM203, TMEM204, TMEM205, TMEM209, TMEM212, TMEM214, TMEM215, TMEM216, TMEM217, TMEM218, TMEM219, TMEM220, TMEM221, TMEM222, TMEM223, TMEM225, TMEM229A, TMEM229B, TMEM230, TMEM232, TMEM233, TMEM235, TMEM236, TMEM237, TMEM238, TMEM239, TMEM242, TMEM244, TMEM245, TMEM247, TMEM248, TMEM253, TMEM254, TMEM255A, TMEM255B, TMEM256, TMEM258, TMEM259, TMEM26, TMEM260, TMEM270, TMEM278, TMEM31, TMEM33, TMEM35A, TMEM35B, TMEM37, TMEM38A, TMEM38B, TMEM39A, TMEM39B, TMEM40, TMEM41A, TMEM41B, TMEM42, TMEM43, TMEM44, TMEM45A, TMEM45B, TMEM47, TMEM50A, TMEM50B, TMEM54, TMEM60, TMEM62, TMEM63A, TMEM63C, TMEM65, TMEM67, TMEM68, TMEM69, TMEM70, TMEM71, TMEM72, TMEM74, TMEM74B, TMEM79, TMEM80, TMEM82, TMEM86A, TMEM87A, TMEM87B, TMEM88, TMEM91, TMEM94, TMEM97, TMPPE, TMTC1, TMTC2, TMTC3, TMTC4, TMUB1, TMUB2, TMX2, TNFRSF10A, TNFRSF10D, TP53I11, TPRA1, TRAM1, TRAM1L1, TRAM2, TRARG1, TSC1, TSHR, TSPAN1, TSPAN10, TSPAN11, TSPAN12, TSPAN13, TSPAN14, TSPAN15, TSPAN16, TSPAN17, TSPAN18, TSPAN19, TSPAN2, TSPAN3, TSPAN31, TSPAN32, TSPAN33, TSPAN4, TSPAN5, TSPAN6, TSPAN7, TSPAN8, TSPAN9, TTC39A, TTC39B, TTC39C, TTYH3, TVP23C-CDRT4, UMOD, UNC50, UNC93A, UNC93B1, UPK1A, UPK1B, UTS2R, VANGL1, VANGL2, VEZT, VIPR1, VIPR2, VMA12, VMP1, VN1R1, VN1R4, VTCN1, WLS, WNT2B, XCR1, XKR4, XKR5, XKR6, XKR7, XKR8, XKR9, XPR1, YIF1A, YIF1B, YIPF1, YIPF2, YIPF4, YIPF5, YIPF6, YIPF7, ZFTRAF1

Column: elife-81398-fig2-data4.xlsx-S0044-A2-Symbol
Genes (1430): AASDH, ABCA13, ABCC11, ABCG2, ABHD1, ABHD16A, ABHD3, ACER3, ACKR2, ACKR3, ACKR4, ACKR5, ADGRA1, ADGRA2, ADGRA3, ADGRB1, ADGRB2, ADGRB3, ADGRD1, ADGRD2, ADGRE1, ADGRE2, ADGRE3, ADGRF1, ADGRF3, ADGRF4, ADGRF5, ADGRG1, ADGRG2, ADGRG3, ADGRG4, ADGRG5, ADGRG6, ADGRG7, ADGRL1, ADGRL2, ADGRL3, ADGRL4, ADGRV1, ADIPOR1, ADIPOR2, ADORA1, ADORA2A, ADORA2B, ADORA3, ADRA1A, ADRA1B, ADRA1D, ADRA2A, ADRA2B, ADRA2C, ADRB1, ADRB2, ADRB3, ADTRP, AGTR2, AGTRAP, AIG1, ALDH16A1, ALOX5AP, AMFR, ANO10, ANO3, ANO4, ANO5, ANO7, ANO8, APH1A, APH1B, APLNR, APOL1, APOL2, APOL6, APOLD1, ARSF, ARSH, ARSL, ASTN1, ASTN2, ATRAID, ATRN, ATRNL1, AUP1, AVPR1A, BDKRB1, BDKRB2, BEST3, BEST4, BFAR, BMPR2, BRI3, BRI3BP, BRS3, BSCL2, BTN2A2, C3AR1, C5AR1, C5AR2, CALCR, CALHM5, CASD1, CATSPERQ, CCDC51, CCKAR, CCKBR, CCR1, CCR10, CCR2, CCR3, CCR4, CCR5, CCR6, CCR7, CCR8, CCR9, CCRL2, CD151, CD19, CD200, CD34, CD36, CD37, CD47, CD53, CD63, CD81, CD82, CD9, CDAN1, CDH11, CELSR1, CELSR2, CELSR3, CKLF, CKLF-CMTM1, CLEC7A, CLPTM1, CLPTM1L, CLRN1, CLRN2, CLRN3, CMKLR1, CMKLR2, CMTM1, CMTM2, CMTM3, CMTM4, CMTM5, CMTM6, CMTM7, CMTM8, CNIH1, CNIH2, CNIH3, CNIH4, CNR1, CNR2, CRHR1, CRHR2, CTAGE1, CWH43, CX3CR1, CXCR1, CXCR2, CXCR3, CXCR4, CXCR5, CXCR6, CYSLTR1, CYSLTR2, DAPL1, DCST1, DCST2, DCSTAMP, DDR1, DENND4B, DENND4C, DENND5A, DENND5B, DERL2, DERL3, DIP2A, DIP2C, DISP1, DISP2, DISP3, DMAC1, DNAJC13, DNAJC14, DNAJC22, DNAJC25, DPY19L1, DPY19L2, DPY19L3, DPY19L4, DRD1, DRD2, DRD3, DRD4, DRD5, DSEL, DUOXA1, DUOXA2, EDNRA, EDNRB, EMP1, EMP2, EMP3, ENDOD1, ENTREP2, ENTREP3, EPHA1, EPHA3, EPHA4, EPHA5, EPHA8, EPHB2, EPHB6, EPSTI1, ERVFRD-1, ERVV-2, ESYT1, EVI5, EVI5L, F2R, F2RL1, F2RL2, F2RL3, FAABTP, FAIM2, FAM234B, FFAR1, FFAR2, FFAR3, FFAR4, FITM1, FITM2, FMR1NB, FPR1, FPR2, FPR3, FSHR, FZD1, FZD10, FZD2, FZD3, FZD4, FZD5, FZD6, FZD7, FZD8, FZD9, GABBR1, GABBR2, GABRA1, GABRA2, GABRA3, GABRA4, GABRA5, GABRA6, GABRB1, GABRB2, GABRB3, GABRD, GABRE, GABRG1, GABRG2, GABRG3, GABRP, GABRQ, GABRR1, GABRR2, GABRR3, GALR1, GALR2, GALR3, GCGR, GDAP1, GDAP1L1, GHITM, GHRHR, GHSR, GIPR, GLP1R, GLP2R, GNRHR, GPBAR1, GPER1, GPHRA, GPHRB, GPM6A, GPM6B, GPR101, GPR107, GPR108, GPR119, GPR12, GPR132, GPR135, GPR137, GPR137B, GPR137C, GPR139, GPR141, GPR142, GPR143, GPR146, GPR148, GPR149, GPR15, GPR150, GPR151, GPR152, GPR153, GPR155, GPR156, GPR157, GPR158, GPR160, GPR161, GPR162, GPR17, GPR171, GPR173, GPR176, GPR179, GPR18, GPR180, GPR183, GPR19, GPR20, GPR21, GPR22, GPR25, GPR26, GPR27, GPR3, GPR31, GPR32, GPR33, GPR34, GPR35, GPR37, GPR37L1, GPR39, GPR4, GPR45, GPR50, GPR52, GPR55, GPR6, GPR61, GPR62, GPR63, GPR65, GPR68, GPR75, GPR78, GPR82, GPR83, GPR84, GPR85, GPR87, GPR88, GPRC5A, GPRC5B, GPRC5C, GPRC5D, GPRC6A, GRM1, GRPR, GSG1L, HCAR1, HCAR2, HCAR3, HCRTR1, HCRTR2, HEATR5A, HEPACAM2, HEPH, HHAT, HHATL, HIGD1A, HIGD1B, HIGD1C, HIGD2A, HLA-F, HRH1, HRH2, HRH3, HRH4, HTR1A, HTR1B, HTR1D, HTR1E, HTR1F, HTR2A, HTR2B, HTR2C, HTR3A, HTR3B, HTR3C, HTR3E, HTR4, HTR5A, HTR6, HTR7, HTT, IFI27, IFITM1, IFITM10, IFITM2, IFITM3, IFITM5, IFNAR2, IGSF1, IL23R, IL9R, INSIG1, INSIG2, INTS1, INTS14, ITPR2, ITPR3, ITPRIPL1, JAGN1, JKAMP, KIAA1549, KIDINS220, KIR2DL4, KISS1R, KLB, KNCN, LBR, LDAF1, LEMD2, LEMD3, LEPR, LEPROT, LEPROTL1, LETMD1, LGR4, LGR5, LGR6, LHCGR, LHFPL1, LHFPL2, LHFPL3, LHFPL4, LHFPL6, LHFPL7, LILRB1, LIM2, LMBR1, LMBR1L, LPAR1, LPAR2, LPAR3, LPAR5, LPAR6, LRRC37B, LRRC55, LSR, LTB4R, LTB4R2, LYSET, MADD, MAL, MAL2, MALL, MARVELD1, MARVELD2, MAS1, MAS1L, MC1R, MC2R, MC3R, MC4R, MC5R, MCHR1, MCHR2, MCTP1, MCTP2, MED24, MFSD1, MFSD11, MFSD12, MFSD2B, MFSD6, MIA3, MIMS2, MIP, MLNR, MOG, MOSPD1, MOSPD3, MPDU1, MRGPRD, MRGPRE, MRGPRF, MRGPRG, MRGPRX1, MRGPRX2, MRGPRX3, MRGPRX4, MS4A1, MS4A12, MS4A13, MS4A14, MS4A15, MS4A18, MS4A2, MS4A3, MS4A4A, MS4A4E, MS4A5, MS4A6A, MS4A6E, MS4A7, MS4A8, MTNR1A, MTNR1B, MYADM, MYADML2, MYMK, NAA25, NALF1, NALF2, NAT14, NCAM2, NCKAP1, NCKAP1L, NCKIPSD, NDC1, NEMP1, NEMP2, NINJ1, NINJ2, NKG7, NKPD1, NMBR, NMUR1, NMUR2, NPBWR1, NPBWR2, NPC1L1, NPFFR1, NPFFR2, NPSR1, NPY1R, NPY2R, NPY4R, NPY5R, NRG3, NRSN1, NRSN2, NTSR1, NTSR2, OCIAD1, OCLN, OCSTAMP, OPN1MW, OPN1MW2, OPN1SW, OPN3, OPN5, OPRD1, OPRK1, OPRL1, OPRM1, OR10A2, OR10A3, OR10A4, OR10A5, OR10A6, OR10A7, OR10AD1, OR10AG1, OR10C1, OR10G2, OR10G3, OR10G4, OR10G7, OR10G8, OR10G9, OR10H1, OR10H2, OR10H3, OR10H4, OR10J1, OR10J5, OR10K1, OR10K2, OR10P1, OR10Q1, OR10R2, OR10S1, OR10T2, OR10V1, OR10W1, OR10X1, OR10Z1, OR11A1, OR11G2, OR11H4, OR11H6, OR11L1, OR12D2, OR12D3, OR13A1, OR13C2, OR13C3, OR13C4, OR13C5, OR13C8, OR13C9, OR13D1, OR13F1, OR13G1, OR13H1, OR13J1, OR14A16, OR14C36, OR14I1, OR14J1, OR1A1, OR1A2, OR1B1, OR1C1, OR1D2, OR1D5, OR1E1, OR1E2, OR1F1, OR1G1, OR1I1, OR1J1, OR1J2, OR1J4, OR1K1, OR1L1, OR1L3, OR1L4, OR1L6, OR1L8, OR1N1, OR1N2, OR1Q1, OR1S1, OR1S2, OR2A1, OR2A12, OR2A14, OR2A2, OR2A25, OR2A42, OR2A5, OR2AE1, OR2AG1, OR2AG2, OR2AP1, OR2AT4, OR2B11, OR2B3, OR2B6, OR2C3, OR2D2, OR2D3, OR2F1, OR2F2, OR2G2, OR2G3, OR2G6, OR2H1, OR2H2, OR2J2, OR2J3, OR2K2, OR2L13, OR2L2, OR2L3, OR2L5, OR2L8, OR2M2, OR2M3, OR2M4, OR2M5, OR2M7, OR2S2, OR2T1, OR2T10, OR2T11, OR2T12, OR2T2, OR2T27, OR2T29, OR2T3, OR2T33, OR2T34, OR2T35, OR2T4, OR2T5, OR2T6, OR2T8, OR2V1, OR2V2, OR2W1, OR2W3, OR2Y1, OR2Z1, OR3A1, OR3A2, OR3A3, OR4A15, OR4A16, OR4A47, OR4A5, OR4B1, OR4C11, OR4C12, OR4C13, OR4C15, OR4C16, OR4C3, OR4C46, OR4C6, OR4D1, OR4D10, OR4D11, OR4D2, OR4D5, OR4D6, OR4D9, OR4E2, OR4F15, OR4F17, OR4F5, OR4F6, OR4K1, OR4K13, OR4K14, OR4K15, OR4K17, OR4K2, OR4K5, OR4M1, OR4M2, OR4N2, OR4N4, OR4N5, OR4P4, OR4Q3, OR4S1, OR4S2, OR4X1, OR4X2, OR51A2, OR51A4, OR51A7, OR51B2, OR51B4, OR51B5, OR51B6, OR51D1, OR51E1, OR51E2, OR51F1, OR51F2, OR51G1, OR51G2, OR51I1, OR51I2, OR51L1, OR51M1, OR51Q1, OR51S1, OR51T1, OR51V1, OR52A1, OR52A5, OR52B2, OR52B4, OR52B6, OR52D1, OR52E2, OR52E4, OR52E6, OR52E8, OR52H1, OR52I1, OR52I2, OR52J3, OR52K1, OR52K2, OR52L1, OR52M1, OR52N1, OR52N2, OR52N4, OR52N5, OR52R1, OR52W1, OR56A1, OR56A3, OR56A4, OR56A5, OR56B1, OR56B4, OR5A1, OR5A2, OR5AC2, OR5AK2, OR5AN1, OR5AP2, OR5AR1, OR5AS1, OR5AU1, OR5B12, OR5B17, OR5B2, OR5B21, OR5B3, OR5C1, OR5D13, OR5D14, OR5D16, OR5D18, OR5F1, OR5H1, OR5H14, OR5H15, OR5H2, OR5H6, OR5I1, OR5J2, OR5K1, OR5K2, OR5K3, OR5K4, OR5L1, OR5L2, OR5M1, OR5M10, OR5M11, OR5M3, OR5M8, OR5M9, OR5P2, OR5P3, OR5T1, OR5T2, OR5T3, OR5V1, OR5W2, OR6A2, OR6B1, OR6B2, OR6B3, OR6C1, OR6C2, OR6C3, OR6C4, OR6C6, OR6C68, OR6C70, OR6C74, OR6C75, OR6C76, OR6F1, OR6K2, OR6K3, OR6K6, OR6M1, OR6N1, OR6N2, OR6P1, OR6Q1, OR6S1, OR6T1, OR6V1, OR6X1, OR6Y1, OR7A10, OR7A17, OR7A5, OR7C1, OR7C2, OR7D2, OR7D4, OR7E24, OR7G2, OR8A1, OR8B12, OR8B2, OR8B3, OR8B4, OR8B8, OR8D1, OR8D2, OR8D4, OR8G1, OR8G5, OR8H1, OR8H2, OR8H3, OR8I2, OR8J1, OR8J3, OR8K1, OR8K3, OR8K5, OR8S1, OR8U1, OR8U3, OR9A2, OR9A4, OR9G1, OR9G4, OR9I1, OR9K2, OR9Q1, OR9Q2, OTOP1, OTOP2, OTOP3, OXER1, OXGR1, OXTR, P2RY1, P2RY10, P2RY11, P2RY12, P2RY13, P2RY14, P2RY2, P2RY4, P2RY6, P2RY8, PACC1, PAQR3, PAQR4, PAQR5, PAQR6, PAQR7, PAQR8, PAQR9, PARVB, PCDH11Y, PCDH20, PCDHA10, PCDHA9, PCDHGA9, PCDHGC3, PCNX1, PCNX2, PCNX3, PCNX4, PDPN, PEDS1, PEDS1-UBE2V1, PERP, PGAP4, PGAP6, PHLDB2, PKD1, PKD2L2, PKDREJ, PLLP, PLPP1, PLPP2, PLPP4, PLPP5, PLPP6, PLPP7, PMP22, POLR1E, POPDC1, POPDC2, POPDC3, PPAN-P2RY11, PRAF2, PREB, PRLHR, PROKR1, PROKR2, PROM1, PROM2, PRPH2, PRRT1, PRRT2, PRRT3, PRRT4, PSEN1, PSEN2, PSENEN, PTAFR, PTCH1, PTCH2, PTCHD1, PTCHD3, PTCHD4, PTCRA, PTGDR, PTGDR2, PTGER1, PTGER2, PTGER3, PTGER4, PTGFR, PTGIR, PTH1R, PTH2R, PTPRO, QRFPR, RABAC1, REEP2, REEP3, REEP4, REEP5, REEP6, RETREG2, RETREG3, RGR, RNF103, RNF121, RNF130, RNF139, RNF145, RNF170, RNF175, RNF182, RNF185, RNF186, RNF19A, RNF19B, RNF213, RNF215, RNF217, RNF26, RNF5, RNFT1, RNFT2, ROM1, RRH, RXFP1, RXFP2, RXFP3, RXFP4, RYR3, S1PR2, S1PR3, S1PR4, S1PR5, SACM1L, SAMD8, SCTR, SEL1L3, SELENOP, SERINC1, SERINC2, SERINC3, SERINC4, SERINC5, SEZ6, SLC33A2, SLC35D4, SLC49A3, SLC49A4, SLC60A1, SLC60A2, SLC61A1, SLC66A2, SLC66A3, SLC67A2, SLC71A1, SLC71A2, SLC75A1, SLC9D1, SMG5, SMIM7, SMO, SPAG4, SPAG9, SPNS3, SSPN, SSTR1, SSTR2, SSTR3, SSTR4, SSTR5, ST7, ST7L, STARD3, STARD3NL, STIMATE, STIMATE-MUSTN1, STING1, STX17, SUCNR1, SV2A, SV2B, SV2C, SVOP, SVOPL, SYNDIG1, SYNDIG1L, SYNGR1, SYNGR2, SYNGR3, SYNGR4, SYNPR, SYPL1, SYPL2, SYS1, SYVN1, TAAR1, TAAR2, TAAR5, TAAR6, TAAR8, TAAR9, TACR1, TACR2, TACR3, TAOK2, TAPT1, TAS1R1, TAS1R2, TAS1R3, TAS2R1, TAS2R10, TAS2R13, TAS2R14, TAS2R16, TAS2R19, TAS2R20, TAS2R3, TAS2R30, TAS2R31, TAS2R38, TAS2R39, TAS2R4, TAS2R40, TAS2R41, TAS2R42, TAS2R43, TAS2R46, TAS2R5, TAS2R50, TAS2R60, TAS2R7, TAS2R8, TAS2R9, TBC1D19, TBC1D20, TBC1D32, TBC1D8, TBXA2R, TCIRG1, TEDDM1, TEX2, TEX261, TEX28, TIGIT, TLCD1, TLCD2, TLCD3A, TLCD4, TLCD4-RWDD3, TLCD5, TLR9, TM2D1, TM2D2, TM2D3, TM4SF1, TM4SF18, TM4SF19, TM4SF20, TM4SF4, TM4SF5, TM6SF1, TM6SF2, TM7SF3, TM9SF1, TM9SF3, TMBIM1, TMCC1, TMCC2, TMCC3, TMCO1, TMCO4, TMEFF2, TMEM100, TMEM101, TMEM106C, TMEM107, TMEM109, TMEM114, TMEM115, TMEM116, TMEM117, TMEM120A, TMEM120B, TMEM121, TMEM121B, TMEM125, TMEM126B, TMEM127, TMEM128, TMEM129, TMEM131, TMEM134, TMEM135, TMEM138, TMEM140, TMEM141, TMEM144, TMEM145, TMEM147, TMEM14A, TMEM14B, TMEM150A, TMEM150B, TMEM150C, TMEM151A, TMEM151B, TMEM156, TMEM160, TMEM161A, TMEM161B, TMEM164, TMEM167B, TMEM168, TMEM169, TMEM17, TMEM170A, TMEM170B, TMEM171, TMEM174, TMEM175, TMEM176A, TMEM176B, TMEM177, TMEM178B, TMEM179, TMEM179B, TMEM18, TMEM181, TMEM182, TMEM184A, TMEM184B, TMEM184C, TMEM185A, TMEM185B, TMEM186, TMEM187, TMEM196, TMEM198, TMEM200A, TMEM200B, TMEM200C, TMEM201, TMEM202, TMEM203, TMEM204, TMEM205, TMEM209, TMEM212, TMEM214, TMEM215, TMEM216, TMEM217, TMEM218, TMEM219, TMEM220, TMEM221, TMEM222, TMEM223, TMEM225, TMEM229A, TMEM229B, TMEM230, TMEM232, TMEM233, TMEM235, TMEM236, TMEM237, TMEM238, TMEM239, TMEM242, TMEM244, TMEM245, TMEM247, TMEM248, TMEM253, TMEM254, TMEM255A, TMEM255B, TMEM256, TMEM258, TMEM259, TMEM26, TMEM260, TMEM270, TMEM278, TMEM31, TMEM33, TMEM35A, TMEM35B, TMEM37, TMEM38A, TMEM38B, TMEM39A, TMEM39B, TMEM40, TMEM41A, TMEM41B, TMEM42, TMEM43, TMEM44, TMEM45A, TMEM45B, TMEM47, TMEM50A, TMEM50B, TMEM54, TMEM60, TMEM62, TMEM63A, TMEM63C, TMEM65, TMEM67, TMEM68, TMEM69, TMEM70, TMEM71, TMEM72, TMEM74, TMEM74B, TMEM79, TMEM80, TMEM82, TMEM86A, TMEM87A, TMEM87B, TMEM88, TMEM91, TMEM94, TMEM97, TMPPE, TMTC1, TMTC2, TMTC3, TMTC4, TMUB1, TMUB2, TMX2, TNFRSF10A, TNFRSF10D, TP53I11, TPRA1, TRAM1, TRAM1L1, TRAM2, TRARG1, TSC1, TSHR, TSPAN1, TSPAN10, TSPAN11, TSPAN12, TSPAN13, TSPAN14, TSPAN15, TSPAN16, TSPAN17, TSPAN18, TSPAN19, TSPAN2, TSPAN3, TSPAN31, TSPAN32, TSPAN33, TSPAN4, TSPAN5, TSPAN6, TSPAN7, TSPAN8, TSPAN9, TTC39A, TTC39B, TTC39C, TTYH3, TVP23C-CDRT4, UMOD, UNC50, UNC93A, UNC93B1, UPK1A, UPK1B, UTS2R, VANGL1, VANGL2, VEZT, VIPR1, VIPR2, VMA12, VMP1, VN1R1, VN1R4, VTCN1, WLS, WNT2B, XCR1, XKR4, XKR5, XKR6, XKR7, XKR8, XKR9, XPR1, YIF1A, YIF1B, YIPF1, YIPF2, YIPF4, YIPF5, YIPF6, YIPF7, ZFTRAF1
